Paper: PMC8684084
Source: Rummagene, which extracts columns of genes from supplementary tables. Genes are given as human symbols even where the study used another organism, and not in the table's order.

Column: 12885_2021_Article_9042.nxml--gene
Caption: and negative correlation modules got from the gene weight networks, we selected the 33, **4**  Survival analysis gene pre-screen resultsBAIAP2L2SNAPC3PSIP1ATAD2PDPN
Genes (5): SNAPC3 PSIP1 BAIAP2L2 ATAD2 PDPN
